Paper: PMC6514078
Gene lists read by software from the paper's tables and supplementary files (Rummagene). Names were converted to human gene symbols, whatever the organism studied; row order is not kept.

Column: 439_2018_1956_MOESM1_ESM.docx-0-Gene
Caption: Supplementary material 1 (DOCX 2591 KB)
Genes (27): AP2A2 APEH CAMKV CD53 CDHR4 CHID1 CTCFL DCAF1 ENPEP GMPPB HCN4 INKA1 IP6K1 KCNA3 MON1A MST1 MST1R MUC2 MUC6 NEO1 PITX2 RAD54L2 RHOA RNF123 TRAIP UBA7 WDR6
